Paper: PMC12322273
Source: Rummagene, which extracts columns of genes from supplementary tables. Genes are given as human symbols even where the study used another organism, and not in the table's order.

Column: 41598_2025_Article_13389.nxml-Table_2-Name
Genes (26): ANXA1, CCL25, CCR4, CD247, CD34, CD37, CD79A, CDKN2A, CMA1, CPA3, CXCR4, EGR1, FCRL2, GBP5, IL12RB2, KLRB1, KLRG1, LAP3, LY86, MST1R, MYD88, NKG7, PDPN, PSMB10, PTK2, SLC16A3

Column: 41598_2025_Article_13389.nxml-Table_2-Name_1
Genes (17): CALHM6, CD3D, CXCL10, FGFR3, GZMA, GZMK, IL15RA, IL2RB, JAML, KLRK1, LAG3, LCN2, NCF4, SHMT2, TNFSF10, TNFSF14, XCR1

Column: 41598_2025_13389_MOESM1_ESM.pdf-10-Name
Genes (24): ARG2, CCL17, CD163, CD1B, CD200, CD276, CD28, CXCL13, CXCR3, EGR1, ELANE, IL10, IL26, IL2RB, ITGA1, ITK, MASP2, MME, NCOR2, PDGFRA, PDPN, RORA, S100A8, TNFSF18
